Paper: PMC3583167
Gene lists read by software from the paper's tables and supplementary files (Rummagene). Names were converted to human gene symbols, whatever the organism studied; row order is not kept.

Column: 1471-2407-12-248.nxml--Gene_Symbol
Caption: (p < 0.001) and SOX10 (p = 0.010) were down-regulated, but SOX9 (p = 0.0**2**)  Microarray data of SOX family genesSOX1SOX2SOX3SOX4SOX5SOX6SOX7SOX8SOX9SOX10SOX11SOX12SOX13SOX14SOX15SOX17SOX18SOX21SOX2OTSOX30
Genes (19): SOX7, SOX11, SOX5, SOX1, SOX8, SOX18, SOX12, SOX2, SOX4, SOX13, SOX17, SOX30, SOX3, SOX9, SOX14, SOX6, SOX15, SOX21, SOX10
